Source: Rummagene, which extracts columns of genes from supplementary tables. Genes are given as human symbols even where the study used another organism, and not in the table's order.

Genes (10): ITGB2 CD86 LY86 FCGR2B CCR1 FCER1G PLEK LCP2 IL10RA TYROBP
Column: medi-102-e34445.nxml--Gene
Caption: to find the relevant miRNA to improve the understanding of gene expression regulation (Table **1**)  A summary of miRNAs that regulate hub genesTYROBPFCER1GPLEKLY86IL10RAITGB2LCP2FCGR2BCD86CCR1

Paper: PMC10589592
